Paper: PMC2206359
Source: Rummagene, which extracts columns of genes from supplementary tables. Genes are given as human symbols even where the study used another organism, and not in the table's order.

Column: ar2176.nxml--Gene_name
Caption: genes for which only a single study has been published to date. Within these **3**  Genes associated with systemic lupus erythematosusC1QC2C4PTPN22FCGR2AFCGR3AIL10CTLA4HLA-DRB1TNFαTNFβMBL
Genes (9): FCGR3A C2 CTLA4 HLA-DRB1 IL10 FCGR2A C4A PTPN22 MBL2
